Gene lists read by software from the paper's tables and supplementary files (Rummagene). Names were converted to human gene symbols, whatever the organism studied; row order is not kept.

Genes (245): H3C15, RPS15A, ARPC4, CCT7, VHL, CTTN, PFKFB3, CDC73, SLC25A11, ZFAND4, RPS3, PSMA6, NTPCR, GSTP1, RPL11, TAB1, SKP1, SNRPD2, RPS20, XRCC5, RPL18, MATR3, SLC25A13, PSMA3, MYL6, PHGDH, U2SURP, HNRNPU, RPS23, RPS8, SPMIP9, CCT4, WDR77, ANGPT2, ZMYM1, DBN1, SF3B3, PSMB5, ELOC, RPL10A, BOLA2, FARSA, TXNRD1, RBM14, CAPZB, RPS17, RPL35A, RBX1, VIM, PPP2R3A, HSPA5, SF3B1, RPL17, RPS9, EPDR1, APLF, ANGPTL3, EPB41L4B, ELOB, CCT6A, PARP1, ARNT2, NPM1, KIF11, H3-3A, CAPN8, RPS16, LIMA1, PPP2R1A, RPL12, SLC25A5, PRDX2, HNRNPH1, RPS10, UNC45B, PTS, RPL8, RAN, PSMB3, RIOK1, SNRPD1, CHCHD3, HNRNPK, TXNDC12, RPL14, CSTB, BAG2, SYCP2, RPLP1, DDX5, RPL30, PRPF19, KCTD2, PABPC4, APC, RPS18, RPS13, IPO9, CFL1, PSMD3, RPL7, FASTKD3, MYL6B, HNRNPH2, GATA5, RPL27, FAF2, IMPDH2, S100A7, RPLP2, PTBP1, SF3B2, TUBB6, PSMC4, SRSF1, TCP1, CTSW, HNRNPM, MCM5, SPATA31H1, MYH9, HSPH1, KLHL40, HIF1A, RPL13A, GUCY2F, MCM9, HSPA9, MYH10, PSMA2, EEF2, PSMB6, PSMB2, PPP1R12A, SERBP1, RPS12, FYTTD1, XRCC6, DHX15, WRNIP1, SLC25A1, ARF4, PPM1B, GTPBP4, STK38L, DPM1, ARHGAP29, TUBA1C, TMPO, AKAP8, HIGD1A, NONO, AIFM1, ILF3, RPL24, TXN, ERH, RBM10, H4C1, ADD1, FASTKD1, TRIM21, USP7, SLC25A10, ARNT, SRSF9, MYO1C, EGLN1, MYO1D, RPL23A, THRAP3, RCC2, RPL15, PAPSS1, TRAM1L1, PSMB7, RPL13, PCMT1, PSMA5, RPS14, UFL1, HSPD1, TECR, PSMD1, PSMD2, CERKL, PSMA1, CCT2, IGF2BP1, DNAJC7, TMEM35A, NOC4L, DDX21, DDX17, INPP5F, RPS15, RPL4, RTCB, PSMD8, TRIM28, MCM3, AMOT, RPL3, KCTD5, PSMC1, PRMT5, PSMB4, PPIA, PSMA7, SLC25A6, PRDX6, PSMB1, RPS11, OTUD4, HNRNPL, RPL38, RIF1, PRDX1, JUP, RPS5, STK38, MYO1B, SF3A1, ASNSD1, DDX1, PSMA4, CDC5L, GLO1, PDS5A, CCT3, CUL2, NUCLEOLIN, LSM14A, RPL23, PSMD12, IMMT, SNRPD3, EIF4B, HSPA8, DHX9, RPS25, SLC35A5, PSMD4, RPL31, BCLAF1
Column: pnas.2500562122.sd03.xlsx-Sheet1-Unnamed_6

Genes (18): E2F8, SYNE1, CFAP69, LIME1, TBC1D32, NAV3, ARFGEF2, UPF2, CCDC191, PLEKHG6, TDRD15, ZFAND4, IL12RB2, HIF1A, C16orf96, EGF, LRRC9, ROPN1L
Column: pnas.2500562122.sd04.xls-GV_K_Sites-Unnamed_5

Paper: PMC12260539
